Paper: PMC9335970
Gene lists read by software from the paper's tables and supplementary files (Rummagene). Names were converted to human gene symbols, whatever the organism studied; row order is not kept.

Column: 12859_2022_4849_MOESM2_ESM.docx-0-symbol
Caption: 137 DEGs were screened between high and low score groups (Additional file **2**)  Additional file 2. DEGs identified by “limma” between high and low score groups
Genes (129): AMER2 TMEM158 C1orf226 RBM4 NCKAP5 DCDC2 HSD11B1 DAPK1 CRIP1 SYT4 PPP1R1A PTPN22 GLCE HOOK1 CCDC171 PHYHD1 PAPPA BDP1 SAMD11 TSTD1 KDSR ALDH7A1 PRKCB PKP1 PTGDS ASIP EZH2 NTNG1 MSC SLC7A5 SPHKAP TRPM4 NPW MYL5 SLC38A4 DCLRE1A TSPAN8 JAK1 SULF2 CSTA NKX2-2 TUBB2B ZDHHC21 PJVK NPY1R PCDH8 APELA CDH8 ADRB1 ZFPM2 ZMAT4 TMCO6 H2AC6 OPLAH NXN DLG2 TTLL6 GDF10 SORD MOK HMCN1 G0S2 SLFN11 EGR2 ADRA1D ADGRG2 QRFPR GSTM5 REEP1 DNAL4 STEAP3 SYT1 KRT40 BEX1 ENPP3 PARP11 XG ST6GALNAC2 ABCA5 CYP4F22 CCND1 CAMK1G SCNN1G CYP26B1 SYNPR PRSS35 SLC38A5 CCDC9B FBXO15 CDC37L1 PARM1 ENPP1 SLC17A8 OLFM3 SHTN1 STEAP1 GIMAP2 ARX RBM11 CSPG5 RGS2 ZBTB16 ITM2A TMEM71 JAKMIP2 OGDHL CHRDL1 KL PRAME CNMD NR0B1 PGLYRP2 TNFAIP6 CEACAM6 SIAH3 TRIM35 CLEC11A DCC LOXHD1 SYNDIG1 NKX2-3 LIPI TCIM MFAP2 PADI2 POU4F2 PLPP6 PAQR5 HLF

Column: 12859_2022_4849_MOESM1_ESM.docx-0-Gene
Caption: value < 0.05 and multivariate Cox analyses (P value < 0.05), respectively (Additional file **1**)  Additional file 1. Univariate and multivariate Cox analyses for ARGs
Genes (175): CASP3 CANX PPP1R15A MTOR RB1 CDKN1B PIK3C3 IKBKB WDFY3 ATG4C DIRAS3 HDAC6 CCR2 ULK1 WIPI2 DNAJB1 RB1CC1 TUSC1 APOL1 ATG7 CDKN2A BIRC6 GNAI3 GRID1 USP10 MAPK3 PTK6 BCL2 FOS TP63 MLST8 ARSA BAG3 MYC CCL2 NLRC4 NRG1 LAMP1 RAB5A CALCOCO2 ATG2B SIRT2 KIF5B PARP1 CHMP2B VAMP3 MAPK8IP1 CHMP4B EDEM1 MAPK9 PIK3R4 MAPK8 ATG12 RHEB FAS EIF4EBP1 ARSB ITGA3 NRG2 CASP8 TMEM74 PRKAR1A NBR1 CAPNS1 MAP1LC3B ATG3 HIF1A HSPB8 BAG1 AMBRA1 EEF2 UVRAG STK11 PELP1 TP73 BAX GOPC SQSTM1 ERN1 MTMR14 ITGA6 SESN2 ATG10 BAK1 NFE2L2 ST13 BIRC5 CAPN1 ITGB4 PRKN SPHK1 CX3CL1 ITPR1 RAC1 GABARAP TP53INP2 EIF2S1 RELA PINK1 SPNS1 ERBB2 CDKN1A BID GAA CASP1 ATG4A SH3GLB1 NPC1 PRKCD VEGFA CAMKK2 RPTOR CTSB NAF1 PEX14 TP53 CAPN2 TNFSF10 DNAJB9 DDIT3 SAR1A CXCR4 ATF6 EGFR PRKAB1 PEA15 EIF4G1 SIRT1 BCL2L1 DRAM1 IFNG TM9SF1 ATF4 HSPA5 PRKCQ ITGB1 ZFYVE1 HDAC1 GRID2 LAMP2 FOXO3 KLHL24 RGS19 ATG5 MAPK1 RAB7A MAP1LC3A ARNT TBK1 BNIP1 NCKAP1 GABARAPL2 FOXO1 EIF2AK2 RAB33B TSC1 TSC2 ATG9A RAB1A ULK2 FADD RAB11A HGS PEX3 NFKB1 DAPK1 ULK3 WDR45 DAPK2 DLC1 RAF1 MAP2K7 ATIC RPS6KB1 BNIP3L
